Paper: PMC7054211 (part 2 of 2)
Gene lists read by software from the paper's tables and supplementary files (Rummagene). Names were converted to human gene symbols, whatever the organism studied; row order is not kept.

Column: 41586_2019_1793_MOESM3_ESM.xlsx-S4c_-_Rare_alleles-Unnamed_53
Caption: human genome sequences from previous sequencing studies (Supplementary Information 1, 2 and Supplementary Tables **1a**)  Supplementary Tables
Genes (420): ALG6 PYCR1 PAH PTCH1 RARS2 TERT HAX1 ABCA4 TFR2 PEX6 PLG MMUT KCND3 AMH INSL3 DBT EDA MC1R GHRHR RTEL1 BCHE CAV3 PINK1 LHFPL5 MYOC RDH5 PYGM PGAP3 CTSD ANOS1 NPHP3 GBE1 ACADSB ACADVL SLC12A3 MYBPC3 ODAD2 SPINK1 NR5A1 SH3TC2 CLCN1 NLRP12 VWF OPA1 SLC9A3 CYP1B1 HTRA1 PDE11A PLA2G6 RAPSN GDF3 SPTB ABCB6 FZD4 SLC26A8 SLC2A10 CCBE1 SCO2 GLB1 SAMHD1 IMPDH1 STAR IFT122 RYR2 SRP72 HBD PDE6H ACY1 BRCA2 TTC7A GRHPR ERCC4 EYS MYF6 ALK BEST1 ERCC2 DAG1 CTSA TRPM1 CYP27B1 LIPT1 IFT80 CHD4 TREM2 HEXA MMACHC ANKS6 SUGCT TGM1 RNASEH2B SUMF1 TRMU NUP93 ABCC2 OCA2 TCTN1 GATA4 EPB42 PDHX SLC34A3 FANCG ATM MPLKIP SLC25A20 RGR TNNT2 IL17RD MED25 ASB10 SMAD9 ACADS AMPD1 ASCC1 CRYAA CNGB1 PKLR BTD KCNE2 GALE COX15 BSND SBF1 SLC26A4 ADA KCNJ10 COL6A3 MYPN TRMT10C ANO5 NDUFS8 NLRP7 SPINK5 ABCB11 SCN9A SLC16A1 CNGA1 ATP13A2 GDF6 AIPL1 FUS MCCC2 ABCC6 DCHS1 CLCNKA PIEZO1 CPLANE1 CYP7B1 CPT1A MKS1 MFSD8 CTRC MTO1 GALC GNRHR EXT2 UBA5 PROK2 ZNF423 GPR179 PLCD1 SPTLC1 AGBL1 GRM6 POLG MYO7A SLC3A1 COX4I2 GAA SCARB2 COL6A2 CYP19A1 LARS2 SELENON EDARADD DPAGT1 CBL SCN3B PYGL MLC1 ABCA1 AP4M1 PEX1 POLR3A ADAR GHR CHCHD10 SYCE1 UMPS DYSF EXOSC8 OTOF UROC1 ADSL ERBB4 PKHD1 ACTN2 CRYAB SLC22A5 GNE PCBD1 SLCO1B1 HELLS ABCG5 TPK1 PAX4 ZEB2 ASS1 CHD7 PARK7 RAX2 MED23 UROD SLC4A1 PHYKPL AIP KCNA5 C7 F11 TYMP SLC29A3 IL36RN SLC22A12 CEP290 ALPL F5 GUCA1B GYS2 NOBOX WNT10A HPGD HGD G6PC1 MICU1 APOC2 SCN5A TUBB1 TYR GMPPB IYD EIF2B5 MSX1 UNC13D PIGN RPE65 PDE6B CRELD1 SLC26A1 AUH RYR1 ETFDH CPT2 SLC6A19 CRB1 APOC3 DHTKD1 NOTCH3 LAMA2 ALG8 TMPRSS6 STRA6 SPTA1 CBS LSS EIF2B1 IARS2 RAD50 SIL1 ANK2 HARS1 PRIMPOL COL4A4 MCCC1 PTCH2 GJB2 TARDBP CSF1R SLC52A3 SNCB RSPH1 CARS2 SGCA TENM4 PRF1 TTN CCNO MEFV KIAA0586 CHEK2 P3H1 TMC1 RHO XRCC4 UCP3 MTHFR TMPRSS15 APOB MPO C8B HNF1B KCNQ4 CHRNG B3GLCT HOXD13 KCNH2 STAMBP DHCR7 PCCA WNT10B SATB2 HGSNAT ACSF3 KIRREL3 USH2A CCDC40 HSD17B3 KLKB1 CYP4V2 PGAM2 PROKR2 SLC6A5 ADAMTS10 TINF2 LBR GP1BA FLG TGFBI ANG NKX2-5 KLHL10 RNF135 FGF3 MYH7 FMO3 GALNT3 F2 SERPINB7 CDK5RAP2 SOX2 RPGRIP1L TSHR SLC17A9 NAGA CKAP2L FKTN TGM5 PMM2 DNAH1 SERPIND1 HBB TSEN2 NBN EDAR LAMB3 CFTR PIGG PYCR2 SDHB INPPL1 GJB3 DNAAF19 PROC KCNJ5 TGIF1 BCS1L FERMT1 ZNF469 SLC5A2 STXBP2 COQ8A COQ8B CFAP418 MMP9 HYLS1 MSH2 SPG7 FAH CLN8 MYH6 TK2 AGPAT2 GFM1 ATP7B MAT1A C5 HJV NTF4 EYA1 SLC26A2 CYP27A1 VPS13B ARSA DSP LIG4 PLEKHG5 MUTYH HPS1 SLC2A9 RSPO4 TBXAS1 KCNJ1 DLD LRRK2 GNPTAB ZFPM2 SLC52A2 CD207 CP CEP41 DARS2 BBS1 CNGA3 HLCS SLC25A13 CCDC88C TBCK PROS1 RNASEL SCNN1A ACO2

Column: 41586_2019_1793_MOESM3_ESM.xlsx-S4d_-Var_reclassification-Unnamed_5; 41586_2019_1793_MOESM3_ESM.xlsx-S4d_-Var_reclassification-Unnamed_11
Caption: human genome sequences from previous sequencing studies (Supplementary Information 1, 2 and Supplementary Tables **1a**)  Supplementary Tables
Genes (35): GATA4 EXT2 RPGRIP1L ARSA HOXD13 PRNP DSP ANKS6 UROD GJB2 OTOF ERCC2 ZFPM2 SCN3B TBXAS1 PAX4 CTRC COL4A4 NOTCH3 DCHS1 HBB PRIMPOL PDGFA DAG1 RAX2 AIPL1 SBF1 SLC34A3 TINF2 HBD CPT1A MYO7A FLG MSX1 CFTR

Column: 41586_2019_1793_MOESM3_ESM.xlsx-S4d_-Var_reclassification-Unnamed_53
Caption: human genome sequences from previous sequencing studies (Supplementary Information 1, 2 and Supplementary Tables **1a**)  Supplementary Tables
Genes (32): NOTCH3 GJB2 HBD RPGRIP1L FLG TINF2 MSX1 DSP SBF1 SCN3B DAG1 CPT1A MYO7A DCHS1 TBXAS1 PAX4 HOXD13 ARSA AIPL1 EXT2 ZFPM2 OTOF RAX2 ERCC2 HGSNAT GATA4 CTRC UROD SLC34A3 PRIMPOL COL4A4 ANKS6

Column: 41586_2019_1793_MOESM3_ESM.xlsx-S4e-Cancer_Risk_Alleles-Unnamed_4
Caption: human genome sequences from previous sequencing studies (Supplementary Information 1, 2 and Supplementary Tables **1a**)  Supplementary Tables
Genes (6): BRCA2 BRCA1 BLM PMS2 ATM NBN

Column: 41586_2019_1793_MOESM3_ESM.xlsx-S4g-Pharmacogenomic_SNPs-Unnamed_1
Caption: human genome sequences from previous sequencing studies (Supplementary Information 1, 2 and Supplementary Tables **1a**)  Supplementary Tables
Genes (13): CYP3A5 CYP4F2 VKORC1 CYP2B6 CYP2C9 DPYD CYP3A4 CYP2D6 UGT1A1 SLCO1B1 CYP2C19 TPMT HLA-B

Column: 41586_2019_1793_MOESM3_ESM.xlsx-S5-Hom-PTVs-Unnamed_10
Caption: human genome sequences from previous sequencing studies (Supplementary Information 1, 2 and Supplementary Tables **1a**)  Supplementary Tables
Genes (742): TPM2 PATE4 RIBC2 NACA2 GPR135 OR13C4 OC90 CLEC7A ADGRF3 LRRC69 GPR142 TOR1AIP1 ZNF274 GDPD4 CEP72 DIXDC1 RAB18 NUDT7 KLC3 ABCA10 SEC16B ATP5PD PKHD1L1 GRIA1 DDTL PZP CFAP90 RNF17 OR2T4 HAPLN3 PLA2R1 RAET1E C4orf17 GPRC6A OR10AD1 MCOLN2 ZNF114 GUF1 DDX60L NDUFA10 OR5T3 JCHAIN FCRLB TRPM1 SLC15A5 SPMAP2 C9orf43 CALHM6 ZRANB3 CPN2 HERC6 POFUT3 C11orf65 KRTAP29-1 MFSD6L TRAPPC2L SYNM CCDC170 PPM1F CMTM5 OR7G1 ZNF211 STON1-GTF2A1L TMPRSS11B ZNF474 SLC22A10 OR5K4 IFI44 MRNIP TLR5 MMP19 MROH2B ZSCAN12 OVCH1 OR52M1 LAD1 CDYL SBK3 APOL3 PDIA2 NUDT8 HS6ST2 ZNF852 OR2Z1 TSPAN10 RRM2B DBF4B MUTYH AOAH KRTAP9-1 CD36 CFAP73 ACOT8 CBLC FAM177B ABCA13 TMPRSS3 MGST1 ASB15 PNLIPRP1 TMEM225 CIMIP2C CLTC CD276 NLRP1 DHDH BCAT1 UBQLNL RGMB GUCA1C IDUA SIGLEC6 PRSS53 S100A1 GRIK5 PXDNL ACOXL SLC17A4 MAGEE2 POMT1 PLCD3 EMILIN2 OR1J2 OR10T2 TDRD5 CCDC28A DCDC2C TTLL3 MAGEB16 OR13H1 LMO7 NUDT16 TUBA3C C19orf25 ATP10B DNAJB7 CAPS2 DEUP1 GPRIN1 TRIM22 IGF2 HELB NMU TULP2 STARD6 KAT2A CRNKL1 ANKLE1 CCDC7 ABCA8 CBY2 SLC46A1 C1orf105 CCDC17 RETSAT CHLSN AMPD1 CHIT1 CFHR5 SLC25A2 KRTAP13-2 ZNF544 LACTBL1 ERV3-1 TLR10 POLN OR13D1 MUC19 KIAA1586 AKNAD1 GLB1 NAA38 CREB3L1 OR2B11 HTR3E OR51I1 OPLAH LIPJ TEX26 NINL SOHLH1 SIGLEC5 SPTB POLM NDUFV3 TMEM143 PGBDF OR6C74 OR14C36 CCDC73 CYP7B1 ASIC3 VILL FBXL8 RWDD3 ATP2C2 MIB2 LYZL4 OR51I2 OR52A1 ZNF860 CD200R1L UBE2NL VSX1 CALHM4 OR2AK2 TMEM231 SLC22A31 ACOT13 PRODH RDM1 CPAP PIMREG KRT40 STK33 OR2D2 OR8I2 RASSF6 LRRC39 HBM YIF1A PGPEP1L ZFYVE26 OR4D10 C6orf118 ANKMY1 NICOL1 GMPR NSMAF MAPK8IP2 AHCTF1 MTMR6 IFNK COL6A5 OR1L3 ZNF180 SEMA5B OR51F1 SPTBN5 ZNF683 TCHHL1 MRTFA SLC5A9 CARD8 MTNAP1 SLC6A18 OR5AK2 CIRBP OR51B4 SEMA4C OR4X1 TEX44 NDUFAF8 ADM2 APBA3 TMEM80 NUDT18 CDH26 POC5 SUMF2 GUCY1B1 OR2V2 EPN3 KRTAP1-5 FLG IL34 TECTB PTPRM TRAPPC3L TAS2R10 TIAM2 SMTNL1 OR10C1 TSPAN19 TEKT3 KIAA0753 DNA2 SLC35E2B ADGRF1 UGT2A1 ADGRE1 CELSR3 ABHD16B PCDHB11 PCDHGA6 CEP290 IL17F HPS4 RIN2 RAD52 RGL3 ACSM4 RNF224 RIOX2 AKR1C3 COL6A6 COL18A1 EME2 SLC28A2 TTLL6 TJP3 KRT24 ZNF518A CPNE1 TRIM65 CES5A LNP1 CSAD WDR27 FSCN3 OR52E6 SERINC4 RMDN2 CCR5 KHDC1 ZGLP1 CYFIP2 LGALS8 NRG4 CELSR1 ZNF80 ABO KIAA1755 ERMARD OR5M10 CCDC167 ME1 SLC38A6 ATRN CTRC TCEAL6 SPATA45 BCHE HTR2B CPAMD8 SYNE2 SLFN13 ZNF221 SH2B2 OR9K2 SPATS1 OR2C3 PTCHD3 ZNF730 SLC22A25 VWA3A C17orf100 FGGY SPAG17 SCARF2 FUT2 UROC1 ZSCAN9 EIF2B4 TTC24 FSCB LRRC9 LCE4A OR4L1 APOL4 MESP1 OR6C76 SLC25A31 FAM47E-STBD1 ENPP7 AFF3 CASP12 SLC22A12 PDHA2 NMB NEIL2 FAM111A YTHDF3 A2ML1 RETNLB TREH OR4D6 TRIM38 OR10J1 A2M COL16A1 DNAH7 PBOV1 DNAH17 MUCL1 NIBAN3 ADH4 CNTLN COL23A1 MADD EVPL OR51E2 MAGEC3 ZGRF1 GSDMB CRIP2 FTHL17 MS4A12 OR2C1 MS4A10 MROH2A CGREF1 FCGBP DRAP1 MYEOV USP45 MDC1 ZNF527 SLIT3 HBP1 PYGL BPHL GAS2L1 CCNL2 OR10R2 EBLN2 ZNF844 FAM228B CYP4B1 TEX13A OR13C8 GRTP1 SNX31 FCER2 SLC27A3 GRK4 FOLR3 OR5H15 EFCAB6 OR2D3 FCGR2A NOP2 CCDC54 ABCC12 SNUPN GAB4 EFCAB12 TOM1 MARCHF10 RTP2 ZC2HC1B NUP107 TIGD6 OR5M11 CAPN9 TSPAN16 CD207 MS4A14 NLRC3 ORAI1 CALML4 MACROD1 ZNF516 EFCAB13 AKR7A2 EGF CYP3A43 FAM3D OR8D4 CCL1 KLK14 LRRC66 OR5AR1 PLK5 CWC15 CELA1 OR11G2 SMAD5 TTC38 GP6 LEKR1 WNK1 CYP2C19 TMEM232 CYP2C18 DYNLT5 MYCT1 C3orf49 VWDE PPIG TCP11 AMPD3 WDR87 MDP1 LAMA2 SERPINA10 DBI OR1B1 OR5L2 TAAR2 DNAH14 GRIN3B VWA8 PLA2G4D PCDHB1 KLK12 SIGLEC12 PROM2 CEP20 LYNX1 ENDOV ZAN OR5K2 OR5K3 OR52N4 OR10X1 SARM1 UCP3 BNIPL AAMDC FIS1 OR7G3 OR6Q1 TROAP NEBL OR10D3 ERICH6 P3H3 DOCK6 B3GNT4 GBP5 CD1C GIMAP7 GZMM PRR5 PPP1R9B ACAD11 EFCAB5 CABYR SLC11A1 OR51B5 DDIT4L EI24 DPH1 PABIR3 COL26A1 SCIN SULT1C3 HSD17B13 SCT PABPN1L RNF32 P4HA3 PRKDC C17orf107 MEI1 CAPN11 OBSCN DZANK1 PCDHGA8 OR52B4 TLCD2 ZC2HC1C OR51V1 DAOA CCDC198 OR1A2 SAXO1 SLC2A7 PKD1L2 P2RX5 PRR4 SDCBP2 DNAH8 CREM CPNE7 PDE11A DNAJC28 ECT2L KRTAP6-2 OR13A1 ASTL OR5AC2 CIMIP2B CCDC18 CARS2 ARID3A PDE6G ZNF175 DMBT1 TSPO2 ZNF480 SCAMP1 OXGR1 GCAT ZIM3 H2BW2 ARMS2 PLA2G2C TNK1 POLR1B OR10V1 USP50 AVEN SLC37A4 KRABD3 NDUFV2 IFI27L1 IGSF10 LCN10 RIPK3 ULBP3 PPID FAM111B NUDT13 FMO2 SLC22A24 MAN1B1 KMT2B HBB ANKDD1B AKAP3 DEPDC1 MTRF1 FAM53A LRRC71 PEX5 CROT CCDC154 TMPRSS7 TINAG IL22RA2 CCNDBP1 LRMDA KRABD2 CSKMT IFT54 DEFB126 ATP5MK ADAM28 KCNK18 FCSK GCSAML OAS1 LTBP4 CDHR4 DUSP16 ANO7 COBLL1 OR6C1 GZMB MRPS34 MAN2B2 SGIP1 DNAH11 TAC4 KLHL35 XKR9 TXNRD3 OR51Q1 ALDH3B1 OR52N1 BPIFB3 PANK2 FAM187B ZACN BTN3A2 SLC5A4 OR6C75 FSIP2 IFNE DPF1 ACOT4 NPRL3 ERMAP TRAPPC4 SMIM11 RPA2 TM4SF19 TCHP OR5M1 ATG9B STPG3 TMEM235 IDO2 DHRS9 CMKLR2 OR2W3 ZNF726 CCDC24 FER1L6 PARPBP DEFA4 P2RX4 PNLIPRP2 CTSA CNBD2 CRYM PIK3R6 B3GNT6 ENPP3 MAP10 HEATR4 CYP3A5 WDR97 EBLN1 ABCA7 EXO5 OR4C16 KRT27 SLFN12L MAPDA MOK PKD2L1 RFX8 ZSWIM1 CLDN22 NLRP14 TAF6 ALPK3 CMA1 TAS2R7 ZFP91 UPK3A TAAR1 TCP11L2 ZNF77 SRRM3 ATP6V1E2 ASB10 SLC22A14 C11orf16 ABCB5 SDR42E1 PARP2 HRG LCE5A COL9A2 CD33 ZNF598 MYBPC2 LRRC27 OR2A12 SIRPB2 ZNF862 C12orf60 IQCH OR13F1 FAM227A NATD1 PER3 MYO9A

Column: 41586_2019_1793_MOESM3_ESM.xlsx-S5-Hom-PTVs-Unnamed_11
Caption: human genome sequences from previous sequencing studies (Supplementary Information 1, 2 and Supplementary Tables **1a**)  Supplementary Tables
Genes (723): CDHR4 OR2Z1 NAA38 B3GNT4 C17orf107 SLC5A4 CALML4 SLC27A3 OR52M1 NIBAN3 LNP1 SPMAP2 GPR135 PRR5 EFCAB13 KCNK18 RGMB GIMAP7 FIS1 CFHR5 OR13F1 EBLN1 DBF4B PTCHD3 PCDHB1 FCRLB TLR10 MAGEB16 OR2W3 STPG3 FSCN3 MAPK8IP2 TMEM231 CYP4B1 APOL4 TCHP YTHDF3 SLC25A2 TMEM143 ALDH3B1 EI24 PROM2 CEP72 DNAH8 ULBP3 OR13C4 TRAPPC3L SUMF2 PYGL CALHM4 KRT40 MARCHF10 TTC38 ATP5MK CPAP CYP2C19 DMBT1 HERC6 OR1A2 SCARF2 SLC11A1 NDUFAF8 ZGRF1 NRG4 CES5A CYP7B1 CLEC7A ABO CD207 NDUFA10 OR2T4 GPR142 CFAP73 FAM228B MDP1 ZC2HC1B P4HA3 MAN1B1 OR1L3 CELA1 OR8D4 OR13H1 TRIM65 TUBA3C USP45 GRIN3B WNK1 SERPINA10 RETSAT POC5 CABYR OR7G3 CYP3A5 DNA2 LRMDA MGST1 STBD1 LIPJ CCDC167 AKNAD1 TTLL6 ZFYVE26 MUTYH IL22RA2 KRTAP6-2 CYFIP2 OR10V1 ZFP91 TMPRSS3 PLK5 SLC5A9 PABPN1L EGF CELSR3 SMAD5 ANKDD1B FSIP2 GUF1 BCHE AMPD1 PDE6G PATE4 ZNF860 TDRD5 FLG C4orf17 SNUPN RIOX2 CD1C SERINC4 ZNF862 SAXO1 MUC19 LRRC69 SRRM3 CLTC AKR1C3 HPS4 ZC2HC1C SLFN12L FAM187B OPLAH ABCA7 OR4X1 MRNIP HSD17B13 MYCT1 CFAP90 CPNE1 CALHM6 FCER2 TMPRSS11B RRM2B MIB2 TREH NEIL2 ZNF844 PPID OR2V2 PLA2R1 SPAG17 SLC17A4 SIRPB2 OR5L2 HBM DHDH ZNF221 MAGEE2 VWDE TCP11 NLRP14 ASB10 DIXDC1 SLC22A24 PNLIPRP1 MFSD6L GP6 RAD52 EMILIN2 OR51Q1 TINAG COL16A1 TAF6 RGL3 CD33 SYNM CRIP2 POFUT3 SDCBP2 DCDC2C NMB TMEM232 SMTNL1 OR51I1 TIGD6 LYNX1 AFF3 KRTAP29-1 VWA8 RIBC2 CDH26 OVCH1 CNBD2 CYP3A43 SEC16B UROC1 ZIM3 OR13D1 C11orf16 NLRC3 VILL FAM177B CBY2 FCSK OXGR1 C11orf65 ME1 DPF1 PPP1R9B CIMIP2B ABCC12 CARS2 SLC2A7 GAS2L1 BPIFB3 H2BW2 DZANK1 HAPLN3 ACOT8 DEUP1 PLA2G2C OR5T3 GSDMB FSCB NINL PCDHGA8 TOM1 IGF2 ARMS2 CCNL2 EBLN2 A2M OR2D3 LRRC27 DNAH7 ABCA13 LMO7 LRRC9 CCDC28A RFX8 TCHHL1 OR6C76 MESP1 CCDC170 IFI44 CD276 OR52N4 GUCA1C DDTL CIRBP FAM53A TTLL3 GZMM GPRIN1 MTMR6 AOAH ALPK3 SLC22A25 PRODH CNTLN SLC25A31 EIF2B4 OR10T2 ZNF474 POMT1 TRAPPC2L AAMDC PKD1L2 PCDHB11 SPATA45 OR10R2 SLC22A10 IFNK ADH4 HEATR4 GCSAML WDR97 LEKR1 COBLL1 TEKT3 SEMA5B CHIT1 P2RX4 DAOA AKR7A2 TEX44 GRTP1 SMIM11 LOC400499 ADGRF3 TJP3 RIN2 OR2D2 MDC1 HTR2B RWDD3 AMPD3 KLC3 GMPR ATP5PD CHLSN MROH2A PLCD3 GRIA1 OR5K2 KAT2A ZNF180 FBXL8 MUCL1 PPIG AVEN NICOL1 GRK4 KHDC1 SLIT3 CCR5 WDR27 OR11G2 TIAM2 TAS2R10 NDUFV2 ADM2 TRIM22 PBOV1 CTRC SCAMP1 CPN2 ZNF852 OR5M1 MRTFA CD200R1L ARID3A TAC4 MAP10 ASIC3 OR2AK2 ZNF516 PANK2 ATP2C2 ACOT13 TEX26 OBSCN BPHL SIGLEC6 KRT27 TAAR2 MAGEC3 A2ML1 DBI BCAT1 TTC24 CREM CCDC198 GLB1 VSX1 OR13C8 KLK14 OR6C74 CCDC54 KIAA0753 TSPO2 VWA3A OR51B4 FER1L6 ANO7 COL6A6 GBP5 OR10D3 OR6C75 ASB15 TECTB ZSWIM1 OR5K3 OR5AR1 NUDT16 FMO2 LCE5A DEFB126 IGSF10 MEI1 FAM111B MTRF1 DNAJC28 SOHLH1 IL17F TAAR1 P3H3 TLR5 PRR4 CCL1 POLN PDIA2 OR7G1 ABCA8 CCNDBP1 ATP10B COL18A1 CRNKL1 B3GNT6 ZNF175 CYP2C18 FCGR2A CPNE7 CMA1 SDR42E1 DDX60L WDR87 ZNF518A DEFA4 DRAP1 TSPAN16 STON1-GTF2A1L GCAT OR1J2 NDUFV3 CAPN9 IFNE OAS1 APOL3 CCDC154 CCDC73 DUSP16 ZNF114 EFCAB12 FAM227A CMTM5 COL23A1 MAPDA GAB4 PABIR3 TOR1AIP1 FAM3D LCE4A CDYL SLC22A31 TSPAN19 SYNE2 XKR9 ZNF480 SBK3 DHRS9 LRRC66 PDE11A MOK TXNRD3 ASTL PER3 KRTAP1-5 TCP11L2 OR2B11 HRG SGIP1 ZSCAN9 EVPL ANKMY1 CRYM RIPK3 RTP2 TRAPPC4 EFCAB6 MTNAP1 STARD6 OR5H15 C12orf60 YIF1A APBA3 SLC6A18 ERMAP MS4A10 OR13A1 PARPBP CSAD PCDHGA6 EPN3 PZP OR14C36 LAMA2 KRABD2 TRIL SLC46A1 ZNF726 CD36 ADGRE1 BTN3A2 CREB3L1 ACSM4 LCN10 RETNLB TRIM38 CTSA PRKDC KLHL35 ENDOV SLC15A5 OR51V1 CARD8 NPRL3 ACAD11 ZSCAN12 IFI27L1 OR5M11 DNAH14 C19orf25 LAD1 CEP295NL SLC28A2 DNAH11 BNIPL KIAA1755 EME2 RNF32 ERV3-1 ZNF274 MS4A12 OR10C1 LRRC71 OR2A12 SARM1 PARP2 S100A1 IFT54 PTPRM RNF224 LGALS8 SPTBN5 SLC22A14 RNF17 GRIK5 TMEM80 LTBP4 MROH2B OR51E2 CLDN22 ZNF544 NACA2 PIMREG C3orf49 POLR1B CIMIP2C TROAP TM4SF19 EFCAB5 GDPD4 ZAN ANKLE1 RMDN2 UCP3 ZNF211 P2RX5 TAS2R7 STK33 OR51I2 KRTAP13-2 TMEM225 FGGY ERMARD UPK3A ECT2L OR4D10 KAT14 MYBPC2 ACOXL C1orf105 KLK12 CAPS2 ERICH6 EXO5 ABCB5 SIGLEC12 TPM2 FOLR3 MCOLN2 ENPP3 COL26A1 TEX51 LYZL4 LRRC39 ZNF730 PDHA2 USP50 ZACN OR52N1 OR9K2 KRT24 KIAA1586 TRPM1 SCT PPM1F HBB ZRANB3 CGREF1 C9orf43 SLC37A4 RAB18 CROT CBLC OR52A1 OR6C1 ENPP7 DEPDC1 JCHAIN NUDT8 OR5AC2 HTR3E PEX5 HS6ST2 MYEOV OR10J1 OR2C3 FUT2 OR52E6 CWC15 NUP107 MAN2B2 SLFN13 RAET1E TSPAN10 LACTBL1 PKD2L1 CCDC24 NMU TNK1 PRSS53 SCIN SLC22A12 RPA2 DOCK6 CCDC7 KRTAP9-1 GVQW3 KRABD3 OR5M10 FAM111A C6orf118 MADD CSKMT NUDT13 FTHL17 ADGRF1 TMEM235 IDUA ZNF527 SNX31 NOP2 PLA2G4D POLM OR5K4 AKAP3 SPTB OR8I2 HBP1 MRPS34 HELB OR4D6 ZNF683 DNAH17 PXDNL ATG9B OR5AK2 DPH1 TMPRSS7 MMP19 ZNF80 COL9A2 IQCH TLCD2 ACOT4 SLC38A6 CELSR1 GPRC6A ABHD16B DDIT4L OR2C1 CPAMD8 CCDC18 ADAM28 MYO9A IL34 SH2B2 OR4L1 TULP2 UBQLNL NSMAF RASSF6 GUCY1B1 COL6A5 CCDC17 CEP20 ATP6V1E2 OR10AD1 NUDT7 AHCTF1 ZNF598 DNAJB7 IDO2 PGPEP1L PKHD1L1 ATRN SULT1C3 DYNLT5 MACROD1 NLRP1 CAPN11 ZGLP1 GZMB MS4A14 ZNF77 PRR36 KMT2B SEMA4C ABCA10 OR52B4 CMKLR2
